Paper: PMC8595284
Source: Rummagene, which extracts columns of genes from supplementary tables. Genes are given as human symbols even where the study used another organism, and not in the table's order.

Column: Table_1.docx-0-Gene_name
Caption: differentially expressed transcription factors (11 downregulated and 20 upregulated) within PDT-subjected QBC939 cell line (**Supplementary Table 1**)  Differentially expressed transcription factors in cholangiocarcinoma QBC939 cells treated by PDT based on GSE84756 and GSE68292  Click here for additional data file
Genes (31): ATF3 CEBPD CERS6 CREB3L2 CSRNP1 EGR1 EGR2 ETV3 FOS FOSB FOSL1 HES4 IER2 IRF7 JARID2 JUN KLF10 KLF6 MAFF MYC NFKB2 NFYA OTX1 RUNX1 SCAND3 SNAI2 TOX3 TSHZ1 ZFX ZNF2 ZNF84
